Paper: PMC11872570 (part 3 of 3)
Source: Rummagene, which extracts columns of genes from supplementary tables. Genes are given as human symbols even where the study used another organism, and not in the table's order.

Column: mmc4.xlsx-S03_List_of_Sign_proteins-Genes_up_in_starved_EV
Genes (1236): TOM1L1, PRIM2, MED14, TBL3, AP3S1, METRNL, SHOC2, NECAP2, HEATR6, ZW10, OPA1, MYD88, MAP1S, MEN1, KIF2A, RPTOR, MLH1, ISG15, CREBBP, PLA2G4E, POLR1B, PIP4K2C, SEC13, FLII, ARID2, CTSB, VAV2, PPP1CB, NR2C2AP, SLC75A1, NAA25, VPS72, GATA3, EPN1, INCA1, AIMP2, CLSTN2, ITPA, PCNA, DNAJC10, BABAM2, VPS26C, AIP, COG8, NFKB2, TOM1L2, ILKAP, RBM4, ARAF, ATP6V1B1, CHD1, CHTF18, BCL9L, FANCI, WDR12, TP53BP1, LXN, UBE2Z, ARFGAP1, MATN3, ACAA2, DHCR24, DDI2, MDN1, HSPA14, RBM12, MCMBP, FH, BZW1, ENOSF1, COPS7A, ELAC2, ST3GAL1, UCHL5, STC1, NPC2, SF3B5, TPP2, VIRMA, GOLPH3L, VAPA, S100A12, BIRC6, NEU1, NIPBL, KRIT1, ATG5, PPP4R1, PITPNA, PLRG1, RPE, HSPG2, ASF1B, IRS1, FLNB, DDX47, ACTMAP, PPP4R3A, COPS7B, COLGALT1, B3GAT3, TSC22D2, HDDC2, COMMD2, NCOR1, BAG6, OXCT1, RNF181, EEF2, MAPRE1, DHFR, HELZ2, MIOS, AAGAB, PPAT, RPP40, GRWD1, RPS6KA3, SMCHD1, ARID4A, SYCP1, VAC14, CSTF2, DNAAF10, RASA1, ARFGEF3, CPSF4, SEC24C, TBCE, ELOB, SERPINB13, CDC27, COG6, RFC2, APBB1IP, MSTO1, SKIC3, CDK9, FSBP, PARVA, NCAPH, TRIM16, DCUN1D5, ANKFY1, TUBB2A, EIF4E, SP9, DCTPP1, ANP32A, NACC1, RAD21, FLNA, IL18, ASMTL, ATP10A, ZC3H4, ACAP2, NUP214, FBP1, SF3A2, EXOC8, TPT1, CRNKL1, CWF19L1, TACC3, CDK7, NUBP1, SEC24A, ATXN3, STAP2, RIDA, GSTZ1, CCNDBP1, PPM1A, UGGT1, HBS1L, NMT1, EXOSC9, YTHDF3, ACO1, MPST, MYO10, PFKFB2, DHX40, ZPR1, HK2, ASH2L, CORO1B, TRAPPC9, HLCS, OS9, PAPSS1, GSTT1, PAPOLA, SPAG9, IPO9, INTS13, INHA, CARM1, ABHD11, HDAC6, RUVBL1, PDCL3, CEP170B, MED18, ESRP2, COPZ1, PDCD11, PDXP, EED, PIK3R2, HIF1AN, CTPS2, GTF2E1, HDGFL2, CMBL, GEMIN6, UBE2S, CCSER1, STXBP1, MON2, GLB1, ARPC2, CCNL1, COPS8, ZNRD2, FBXW11, SIRT1, HSF1, DCTN3, NUP93, PSME4, SNX1, PLBD2, CDK6, CCND1, PYCARD, LRWD1, NAE1, VPS11, COPB1, PSKH1, DNASE1L2, NFYC, HGH1, TSEN34, EXOSC5, PLCG1, LRSAM1, GMDS, GCN1, PCBP3, SGTA, CTNNAL1, TRIM56, COMT, MAOA, SCN7A, USP16, PDLIM1, HMGN2, COPG2, PHPT1, METTL14, PITPNB, PRKAG1, PELO, CCDC6, NOP9, IRF3, CLPB, TSEN54, PACS2, GTF3C2, POLD3, NELFCD, ZNF217, PWP1, UBA5, TRMT6, PDXDC1, PTMA, BST1, AP1G2, LSM12, ABT1, USP19, PLPBP, RBBP5, PPID, ARHGAP35, ADK, GSTO1, TUBA1C, PRPS1, RPA2, EXOSC8, KIF20A, GOLGA3, FBXL18, SRSF4, STRIP1, PPP2R5C, DRG2, GABPA, NOL11, CLTC, AVL9, PSMB9, BUD23, NT5C3A, CAB39, LIG3, GET4, DCUN1D1, RAP1GDS1, PANK4, DNAAF5, PTPA, FNBP4, RSF1, AP1M1, EIF3C, TIGAR, EMG1, TLK1, ARL2BP, COG3, SNU13, GAN, DPYSL4, CERT1, EXOC5, NRDC, NEDD4L, TPRKB, CPSF3, STAT3, FHIP2A, GEMIN4, NEO1, KLC4, KIF14, MED25, PTK2, PHKG2, CACTIN, VPS35L, RANBP10, CBX1, TXLNG, SLC27A6, XAB2, HELLS, PTH, IPO4, METTL13, OVCA2, KIFC1, PFN2, THOC3, POLE3, PTBP3, CHTOP, RNGTT, MRGBP, CSK, WDR26, TYMS, XPO5, QTRT1, PTGR2, UNC119B, PLEKHG3, CENPC, PSME3IP1, SEC23IP, NUDT18, WDR4, TLE1, WDR1, ANP32E, NCBP2, CTDP1, SUDS3, STAT2, BOP1, CSNK1A1, ARMC8, ACAT2, GGPS1, UBE3A, NUP43, VPS39, SEPTIN11, LGALSL, AAR2, EIF3J, LYPLA2, ELOC, GINS1, OSGEP, GLRX, CCDC93, CNOT11, NAA20, CCDC175, STK39, SH2D3C, NUDT3, TLE3, COG5, ANAPC7, ERCC2, DDX41, PSMF1, NCAPD2, PPP6C, LGMN, SEH1L, HSPA4L, FEM1B, CCNK, HECTD1, AP2B1, UFM1, GOLPH3, UBE2L3, TNPO2, NAA10, COCH, NBEAL2, WDR70, BRD8, THOC7, ST6GALNAC1, INTS7, VPS41, CNN1, CPPED1, NEDD1, APIP, CPD, UPF2, SEC16A, VPS26B, QPRT, INHBB, NPLOC4, GPHN, LYPLAL1, SEC23B, DSCC1, TUBB4B, GORASP2, HIKESHI, TBC1D9B, IGBP1, SEC24D, QTRT2, PWP2, NHEJ1, PLK1, AP4S1, MED17, TOPAZ1, SNX9, TECR, TRAPPC2L, KEAP1, KNTC1, PPME1, PRUNE1, RPA3, XRCC1, NUP188, HELZ, ZNF592, BPNT1, ZCCHC8, RPL26L1, ZMYM2, ARNT, MED23, SIDT1, ANAPC4, PTPN9, ACY1, PAF1, ATG3, METAP2, SUPT4H1, RTCA, PSMD10, UACA, HSPA13, PPP2CA, PPM1F, PTBP2, FILIP1L, CHORDC1, ATAD2, GABARAPL2, HADH, TXNDC5, ARL1, ATG4B, COG4, CARMIL1, EEF1E1, MAPRE3, SEC31A, AGAP3, PCTP, IVNS1ABP, PDS5A, LEO1, MINPP1, NUP37, COPB2, ENOPH1, HINT2, UBQLN2, ACBD3, PLOD1, P3H1, SRCAP, NUP50, PREP, EXOSC2, ANKRD52, TMPO, ALDH6A1, MPI, NUDCD1, ABR, FAM120B, PPP6R3, IBTK, SMG8, CTBP1, DUSP3, KPNA3, ATXN10, RBM45, COASY, GRK2, DNPEP, PCYT1A, PSMD11, PUS7, MED1, SON, TBC1D23, BTD, CTU2, GRHL2, CCND3, TCAF1, NCAPG, INTS1, PDE12, STAU2, NELFB, DPP9, NDRG1, ELP2, MAN1B1, RPRD1B, VPS33B, PDLIM5, DCPH1, BID, PKN2, ARPC4, TRAPPC8, PFKL, ARPC5L, ACP2, APPL1, ESRP1, COMMD5, CCNC, CHAF1B, ALKBH5, DIS3L2, POLR1A, PPP1R21, GDPD1, NIP7, SLC4A1AP, LDAH, VCP, CRYZL1, BRCC3, CAP2, DTYMK, SPG21, EEF1B2, DLST, SEPTIN8, EPS15, METTL16, NCDN, TRIP6, ANK1, GPX4, NCOA5, WDR44, MB21D2, RB1, RPA1, KIF23, SEPHS2, DHX38, MED20, UCK2, HNRNPLL, TRIM24, QNG1, PSMG3, GTF3C1, RRM1, UBLCP1, VIPAS39, GALC, USP9X, HDAC2, MYO3B, INTS3, TUBB4A, ASCC3, CLPX, TRIOBP, TCTN2, SWAP70, NLE1, PTPRS, DYNLT3, PLAA, GRAMD4, EIF3M, INTS14, EEIG1, UBQLN1, POLD2, PRPF39, ARMH3, HCFC1, NUP210, HNRNPH2, CAMSAP3, ATN1, ZBTB33, TAB1, ARFGEF1, TWF2, MGLL, LRCH1, SBNO1, NSMCE3, IRGQ, PRKAR1A, PIK3R1, TANC2, RABGAP1, ASCC2, PUS1, TRMT1, DHX8, HTT, PITRM1, COG7, RECQL, TUBB3, HID1, ITSN2, CLSTN3, VPS16, LSM8, ZRANB2, IQGAP3, SIDT2, DNAJB11, CNOT7, FN3KRP, METAP1, METTL3, SNAPIN, AP1S3, MAD2L1, RUFY1, NMNAT1, SPINT1, DCPS, TSKU, MED4, RNMT, AP3M1, AK6, ARRB1, PHKG1, FNTA, HIP1, FAM13B, EFHD1, KIF4A, SMS, CUL3, FBXO21, IDE, ELP1, HEATR5B, SMG9, OSBPL2, DCAF5, PIK3CB, UBR2, PCM1, GNS, RRM2, PLOD2, TDP2, BMP2K, EPM2AIP1, NUP160, NCBP1, TBK1, HYDIN, COPS2, FAM91A1, USP10, PTPN11, CMTR1, IARS2, ACTA1, ATP6V1C1, LAMA5, NAT10, PFDN4, WFDC5, FKBP5, ROCK1, PDXK, CAPN2, GALNT4, CDKN1B, FAM111A, TRNT1, FAM120C, SEMA4C, PSMG2, GLUL, THUMPD1, UBE2O, CLASP2, CD2BP2, XYLT2, WDR73, MAD1L1, EIF2B2, CCDC22, UBFD1, FMR1, XYLT1, TSN, PRPF38A, NUDT2, PPP1R7, AURKB, MUC5B, EXOSC4, GLTP, ARHGAP12, FBXO7, SMARCA1, ASCC1, DHPS, CYFIP2, PPIH, TTLL12, ARL6IP4, UFL1, GGA1, KPNA1, SMARCA2, B3GALNT1, RING1, DCAF6, OGA, NT5DC1, STRN4, ISG20, LACTB2, AK3, STAM2, PSME2, MOCS3, EXOC2, PAIP1, SRPRB, FASN, RAB3GAP1, POLR2G, MED16, COG2, DIABLO, DGKA, ADSL, C11orf68, ERH, PRMT6, STAMBP, SFN, DHX30, KCNQ5, RUVBL2, POLR2H, LAMTOR3, GLA, AP3D1, RFX1, MTMR9, VPS53, ENY2, RPLP1, CDC16, INPPL1, SMC6, TLK2, ADSS2, MTMR1, INTS9, CPE, PAK1IP1, YTHDF2, PAAF1, FAM50A, CLPP, LRRC40, AK2, AACS, ORC4, TSEN2, CACYBP, TIPRL, RABEP2, DTNA, CAB39L, WIPI2, METTL2B, ATP6V1H, IRF2BPL, SESN3, AMPD2, NRF1, PNKP, NT5C2, RFC5, TRIM35, EML3, COL6A5, RPAP3, EIF2S1, RPLP0, COPS3, PPP3CB, IKBKG, NSF, UFC1, GYG1, SND1, PRSS22, XPO4, DDX39A, UCHL3, PPP1R3D, PHF5A, ECPAS, BCL2L13, RP1, DNM1L, SPRR2D, XXYLT1, GIGYF2, LMNB2, PCIF1, TXNRD1, PREX1, ERCC5, ARL2, XPO7, JMJD6, EPS15L1, PPIL2, UVRAG, IREB2, TUBGCP2, MGAT2, GTF3C5, WDR11, XPOT, TXLNA, KPNA4, CDK5, ANKHD1, DDX20, NME3, PCK2, NUP35, SNRNP40, RNF40, SETD3, EXOSC3, RPS27, MMS19, CNOT3, ITM2B, DYNLL1, FAF1, ANK3, SEC61B, SYMPK, PPP1R8, CCDC25, LAMB4, AFDN, DCAF7, GYS2, ILK, AP1S1, CENPF, GOPC, LSM6, ISOC1, ELFN2, DNAJC9, IRF2BP1, POLA2, UBXN1, BTAF1, TTC5, CPSF2, CEP55, BRIX1, HS6ST2, ACTN2, OAF, SEC24B, SDSL, PDE4DIP, DBNL, TBC1D5, ARB2A, ASAP2, OGT, PLD1, RFC3, PSMD4, ASF1A, RABL6, SVIL, EIPR1, SKIC2, RACK1, NME2, TRAF2, UNG, NUP88, RAD23B, KTN1, MANBA, RASAL1, RABGGTA, POLR2B, INTS4, GGA2, NUDT16, PLOD3, OTULIN, PBK, GDPGP1, PSMG1, ERFE, CHAMP1, MAT2B, CTR9, RFC4, HS1BP3, APPL2, TRIP13, MYO5C, IPO13, MDP1, MVK, POLR3F, DST, RPS6, MRI1, FCSK, CRABP1, COPS6, SETD1A, UBA6, GRSF1, AAK1, EP400, RASEF, DHX57, TRAPPC1, POLA1, CANT1, NOL3, CLTB, SNX4, NBN, EIF2B3, AKAP9, CLIP1, HS6ST1, HDAC1, STAG2, NUP54, BCL2L1, SETD7, MACF1, FKBP4, SRSF5, PLS1, SUGT1, MROH1, NFYB, GALK1, SMN1, ADISSP, ABCF2, LENG9, OGFR, AARSD1, THOC5, DCTN1, MCTS1, PTCD3, GET3, KIF11, IPO11, UBA1, TCF25, EDC3, ZNF236, CIAPIN1, SEC23A, EIF4G2, GALNT6, RPP21, EIF4E2, C1GALT1C1, PRP4K, BCR, DCTN2, PSPC1, NUDT16L1, ATG16L1, PCBP1, MBTPS1, POLR3C, TRMT112, SAMHD1, MSH3, PUF60, AKT2, ACOT8, SHPK, NUDCD2, VPS8, PRPF19, AIF1L, PRRC1, DCAF11, GBE1, UTP15, AP1S2, TOPBP1, INTS11, VPS52, SRM, ITPK1, THUMPD3, NOL6, XRN1, OCRL, USP13, RNF213, USP11, SCLY, SUGP1, MUC19, TP53RK, TUBB6, RRM2B, RPRD1A, TNPO3, ELMO3, SAP30BP, TXNDC9, CHD6, MTPN, SMARCD1, CBLL1, COMMD3, CDK4, SPRR2G, XPNPEP1, UGDH, UBE2V2, PARN, AP2A2, TIA1, AHCYL1, MGAT1, QRICH1, ABHD14B, THOP1, CXXC1, SSH3, PLCB3, SMC4, GATD1, WDFY1, NSFL1C, AASDHPPT, MOCS2, PRIM1, PHKB, CLP1, BSPRY, YBX2, HAT1, LAMA2, WDR82, GCC2, RANGAP1, NTN4, CNOT12, INPP4B, ELF1, UTRN, DPCD, BRAT1, LNPEP, STAT5B, SEPHS1, PPM1B, NECAP1, PGM2L1, RANBP9, FOXK2, LAGE3, CTSF, STRAP, ROBO1, PTPN23, CUL4B, NCOA3, WASHC4, UBE4A, TRAFD1, TMOD3, MIF, SNX8, PPP2R5D, MAPKAPK2, VPS33A, TBCD, DHX36, EXOSC1, CASTOR2, SEPTIN5, THOC6, RMDN1, MACROD1, UBE2T, ROCK2, KPNA6, AQR, ELP3, NAA30, TKFC, FBXO22, WRNIP1, PMPCB, CUL4A, CAPZA1, PRPSAP1, CDK5RAP3, ATG7, GALK2, QSOX2, RABL3, CAPG, SSH1, IWS1, B4GALT1, SEPTIN10, IFRD2, GMPPA, ASPSCR1, MEAK7, HMGCS1, MMACHC, DCTN5, CHUK, PPP4C, MUC5AC, METTL1, FYCO1, EYA3, UHRF1, NUBP2, PGM3, NCKIPSD, PRG4, GCLC, CNDP2, DCK, UROD, MRRF, HECTD3, SEMA4B, MAP2K2, RAD51, CTBP2, EFL1, GOLGA2, CHPF, LSM7

Column: mmc4.xlsx-S03_List_of_Sign_proteins-Genes_up_in_serum_supplemented_EV
Genes (220): FGFBP3, SARNP, C5, CD9, GGCT, EIF2S2, ITGA3, NUSAP1, EPS8, SLC44A2, TBX2, STX3, CLDND1, C8B, RPS14, ENTPD2, SLC38A1, WWP1, ATP1A1, ATP1B3, PKP3, MFGE8, DRG1, GNAS, TACSTD2, PPP1R13L, SCRIB, SLC1A4, GNAI2, TPBG, EPCAM, CHMP4B, APOA2, PLXNA1, HNRNPD, RAB5C, CHMP6, MATN2, GNAI3, SPRN, RALA, TMEM63B, DKK1, CD55, SRP19, A2M, RAB5B, ADAM10, ZNF706, SVIP, MUC1, SNRPE, RAB5A, STXBP3, TMOD2, NCSTN, CD59, RPL23A, ATP2B1, MRPS23, SNRPD2, RACGAP1, CPN2, ADAMTS19, PXDN, GOLGA7B, GOLGA7, APOA4, CRISPLD2, ARF6, SPATA7, IST1, SLC7A5, RAB14, LIMA1, FLOT2, LTBP1, SLC7A2, LYPD3, IGSF8, SAFB2, HNMT, H4C1, NT5E, FIBCD1, CCDC174, HNRNPDL, CLDN9, CTNND1, MYOF, PROM2, CHMP5, SRGAP2, MLPH, CRIP2, CCDC124, LOXL1, SULF2, LSR, RAB10, MCEMP1, DLG1, SLIRP, PTGFRN, THSD4, GPRC5C, ITGAV, TMEM26, NCAM2, HNRNPAB, IGFBP5, UBL3, CHMP1A, IGSF3, LRRC47, TGFBI, CTNNA1, ITGB1, FGA, RALB, CD58, F11R, PLP2, BCL7C, SLC39A10, CTNNB1, SEMA3F, RPL22, ATP8B1, CRIP1, PRRC2C, ITGB4, STOM, H1-0, CHMP3, NRAS, CD47, YBX1, SMPDL3B, VPS28, LARP4, APOE, APOC3, ENDOD1, LRRC59, ARRDC1, CXCL12, ANO6, PTK7, CDC50B, TMC6, RAB35, TGM1, LYAR, CLDN3, PABPN1, GFRA1, FAM234A, MYO1C, MAL2, RPL10A, NPNT, SLC3A2, ATP1B1, SCARB1, SLC12A2, MGP, HNRNPU, SLC1A5, TSLIG3B, DIP2B, TFPI, ADAM15, FZD6, ITGA2, CHMP4A, SYT1, DHCR7, PDAP1, NELFE, ZDHHC20, CHP1, ZC3H15, ITGA6, PABPC1, LAMP1, CIRBP, MYO1D, DYNC2H1, IGSF1, MAP4, CHMP4C, AHNAK, FGG, PPP1R10, CD151, GPRC5A, PLSCR3, LIN7C, VANGL1, STX4, SLC44A1, CFI, SLC7A1, SMIM5, SH2B1, SERPINA12, FBL, PHACTR4, BSG, RBM14, SNAP23, GDF15, GNAQ, CHMP2B, BASP1, RAB8A, CILP2, CASP14, UBAP2L

Column: mmc6.xlsx-Plasma_protein_List-Genes
Genes (880): CPA4, KRT80, PDLIM1, VAT1, SERPIND1, HAS1, CLIC4, ST6GAL1, PRDX6, ZG16B, GAL3ST4, MS4A1, HGFAC, ZYX, PBXIP1, GNA11, PROZ, C4A, LECT2, EIF4A1, ASPN, STK10, PAFAH1B2, KRT9, MINPP1, YWHAG, PCOLCE2, SERPINA6, C16orf54, CLEC11A, CPB2, HBD, LMNA, COL18A1, ATRN, RPS9, CETP, FLNA, TGFBR3, TUBB, VDAC1, ITGA1, HSP90B1, TUBB1, KRT1, POSTN, ST3GAL6, RRAS, COL6A2, F8, GP1BB, RAC2, ADH4, ANXA5, APCS, STAB2, HYAL1, STX4, SERPINA7, MAN1A1, S100A16, HLA-B, NCKAP1, LEP, PLIN3, F2, APOA5, PECAM1, ADIPOQ, HPX, FCGR3A, RARRES2, PTPRJ, GANAB, C1QC, PLTP, KRT4, NT5E, SPTBN1, FLOT1, TTR, CCT4, ADAMTS5, PTPRB, RRAS2, PDLIM7, A4GALT, PLVAP, PRDX2, MBL2, CNP, ECM2, TFPI, STX7, PLXDC2, PLEKHO2, PNP, APOA4, MYO1G, GAPDH, TINAGL1, ANGPTL4, SNED1, FCN3, CTSB, DOCK9, ANK1, C1RL, SERPINA5, POF1B, CDSN, TUBA4A, HSPA4, CPN1, GDPD3, TMBIM1, ST3GAL1, SERPINA1, RPL4, APOB, ARPC1B, HLA-DRB3, GPX3, CAT, ADGRL4, IST1, GP1BA, ECM1, MGAT1, HP, ADAMDEC1, FGB, PROS1, PCDH12, IGF1, HNRNPU, ABAT, SERPINF2, F11R, PDIA6, RACK1, FERMT3, STK25, DIP2B, BASP1, TSPAN7, HNRNPK, SEMG1, SPON2, F7, SLC29A1, LMAN2, SERPINE2, SCGB2A1, LOX, C8B, AZGP1, MTTP, FLG, MYADM, LCP1, A1BG, PCOLCE, F11, S100A8, GSDMA, SELENOP, YWHAE, ILK, RPS18, DNAJC3, CRIP2, C2, DSG1, SIT1, NDRG1, PTGFRN, KRT5, VCP, ADAM10, HNRNPM, CLTC, SERPINB12, CFH, SERPINF1, FMNL1, RAB13, EHD2, HSP90AA1, CRP, GC, ALOX12B, IGLL5, ELAVL1, CD37, IQGAP1, MARCKSL1, CDH5, MPO, ANXA6, CFD, CFHR4, CFP, SRGN, APOE, SERPINA12, DNAJA2, IDH2, SLC1A5, CDHR5, APOC2, GALE, TMC6, HLA-DPB1, CFB, CFHR3, C1orf56, CFHR5, LOC102723407, SNRPD2, KPRP, CP, OXSR1, BST1, S100A4, RHOG, CD14, VNN2, CD59, MYH9, SLC14A1, FBLN5, KRT77, STXBP3, ANXA2, CD8A, KRT17, PCYOX1, CALCRL, TFG, KRT6A, NIBAN2, ALDOA, MMP3, ICAM3, HEG1, F9, FGR, ITGAM, IGFBP5, LYN, SERPINA3, CSTA, GNB2, ABI1, TSPAN14, SERPING1, MSN, NRP1, KRT14, BSG, DOK2, CTSD, CACYBP, RASA3, RAC1, SRC, FGA, COL6A1, RPS10, C9, F13B, MDH2, CLDN5, CDH13, ADAM15, TFRC, SLC43A3, RAP2B, COMP, C1R, ITIH3, PDCD6, PROC, IGSF8, PRG2, ITGA2B, APOC1, CD3E, PLAT, CXCL12, WASF2, TPI1, RAB8A, DLST, SEPTIN9, B4GALT1, PTBP1, LASP1, P4HB, DOCK10, ITGB1, GNA13, ATP2B4, PKP1, RFTN1, TSG101, APOF, DMBT1, SNRPD3, PRSS1, PHGDH, LIPC, BMP1, DDX1, MCAM, COL6A3, VIM, NUCB1, ARRDC1, MASP1, CNDP1, CASP14, SPN, HSPD1, CTSF, ALPL, SPP2, CA4, KNG1, CCT6B, ATP6AP2, AGT, CD101, CCT3, CAPZB, EPB41L3, BPI, SAA1, GNB4, TGM3, CCM2L, PSMB5, RNH1, PGM1, ATP5F1B, SHBG, GNAI2, CCT8, GNAI3, SELL, FETUB, RASAL3, KRIT1, LRP1, CAPZA1, PLG, CR1, JCHAIN, A2ML1, F13A1, PSMB6, TSPAN4, CRHBP, MYCT1, CCM2, EMCN, RAN, THBS1, JAK1, ADGRG6, CRIP1, EPB41, RPL11, HLA-DPA1, F12, PCDH1, RDX, HSPA8, TMPRSS6, CYSTM1, LYZ, C7, EEF2, CAPNS1, F10, GPNMB, C8G, STX11, RPS25, RASGRP2, ANTXR1, PKDCC, PCBP1, HSP90AB1, DSC1, SERPINB3, CD6, PPP1CA, S100A9, HNRNPA2B1, KRT19, IGFBP4, FBLN7, NOTCH4, THBD, ANPEP, A2M, PF4, RPS14, CTNND1, EVI2B, CD44, RPL6, MAN2A1, RPS19, MASP2, SMIM1, THBS4, NPM1, C4BPA, FGL2, TMC8, DDX5, SGF29, U2SURP, HRNR, CFHR1, SLC2A3, LIPG, PHB2, MMP7, LOXL1, GSTO1, ITGA2, ATP2B1, HYOU1, RAB7A, TSKU, ENG, RAB35, PARVB, ALB, LTBP1, FCER1G, GLIPR2, F5, SELPLG, ZBTB18, FARSA, LTB4R, THSD4, HPR, AMBP, ATP1B3, IGF2, GAL3ST1, PDCD6IP, TGFBI, GSN, C6, CTSA, CTSG, KRT6B, VCAM1, KRT2, APOA2, RPS2, CHRDL1, LOC102724971, RAP1A, VTN, IGFBP2, ACTR3, ARL15, FGL1, LPL, APOC3, NCCRP1, CST3, CD34, RPS20, HMGN2, MMRN1, H1-5, DSG2, FBLN1, PIGR, AP2M1, KRT23, ITIH1, APMAP, EBI3, CD36, SLC7A1, CCT7, NOTUM, TALDO1, PEBP1, DEF6, SERPINE1, RAB10, GM2A, VWF, GLTPD2, RNASE1, EFNB1, FN1, RPL13, RAB8B, HTRA1, HLA-DRB1, CST4, CPN2, TM4SF1, VASP, CFI, TUBB4B, SLC4A1, PLA2G7, TF, ITIH2, S100A7, PCSK9, BPIFB1, SLC2A1, GP5, RALA, CHMP4B, CAMP, DDX3X, SERPINB1, PA2G4, LGALS1, CYFIP2, PRSS3, CD81, MFGE8, LCAT, RPL18, CLU, HMCN2, CD9, ITGA3, APOH, GGH, MYOC, BTD, CSRP1, S100A14, RPL7A, MPP1, TGFB1I1, HBB, LIMS1, S100A6, RPS8, CD4, KIAA1586, RGS19, CLEC3B, ANTXR2, SCGB1D1, TUBA1B, CHST14, STOM, ITGB3, PON3, CEMIP, APOM, DIPK2A, PKM, PPIB, PNKP, MMP2, VCAN, IGFALS, ASAH1, CDC42, TGM1, COLEC10, IMPDH2, LACRT, SLC16A3, CTNNB1, PODXL, ATP5F1A, EZR, PRG4, CLIC1, YWHAB, RPL31, BCHE, ATP6V0A1, ITGA5, PTPRF, ARPC2, HSPA5, EFHD2, PON1, PSMA4, INHBE, HAL, ARPC4, CD99, GP9, VWCE, SVEP1, SYPL1, PLEK, LAMP2, DPP4, RAP1B, TXN, VAMP5, PLBD1, LBP, ITGA6, ITIH4, MMRN2, C4BPB, QSOX1, CHAD, EHD1, PTPRC, PXDN, YWHAZ, MST1, LORICRIN, CTSS, PTPRG, TNXB, AOC3, TBC1D10A, APOA1, FCN2, RAB15, ITGB2, RNASE4, TGFB1, HSPA9, INHBC, ITGB1BP1, ZNF44, ANXA1, ANGPTL8, GPRC5B, UGT2B4, SLC3A2, CD48, RPL7, CD109, EMILIN1, SLC44A2, SHANK3, TLNRD1, PFN1, LIMA1, CD247, TXNDC5, TSPAN9, OIT3, CD82, EPX, MYL6, PSMA6, HLA-A, ITGAL, FGG, RPS13, LDHB, CHMP2A, MYO1C, APOL1, KLKB1, GNPTG, RPL27A, SMOC1, RPS3, DLG1, APOD, CAPN1, RPS7, PPBP, CD53, FCGBP, JUP, C1QTNF3, PLP2, DMKN, ASGR2, PPP1CB, NME2, CHMP1B, MARCKS, PRG3, TUFM, B2M, STEAP3, LUM, RP2, CCT6A, HLA-DRA, SLPI, AFM, OAF, OPTN, TNNI1, OLFM4, CPNE1, STAB1, GNB1, CD151, PCNA, YWHAQ, CNN2, BLMH, NCKAP1L, STXBP2, SDCBP, KRT16, CD5, PZP, CYBRD1, NPTN, RPLP0, TIMP3, CD47, TKT, PRNP, HNRNPD, RPS4X, SERPINA11, TLN1, LCN1, GGCT, HABP2, CD58, RELN, BCAM, BAIAP2, PLIN1, ANG, DCD, RPL3, DSP, EEF1G, HRG, MGP, LPA, CD93, LTBP2, CRTAC1, ITLN1, CD3G, LSR, SAA4, NAPA, RALB, SERPINA4, CFHR2, PLA1A, NOTCH3, PABPC1, EPB42, LCK, ST6GALNAC6, ABCA1, HSPE1, CIB1, C8A, ORM2, ITGA4, SERPINB4, MMP19, SPON1, KRT13, DNAJB9, KCTD12, CORO1A, KRT31, C1QB, APOC4, ANO6, HSPB1, ANXA7, CYBB, NUCLEOLIN, ANGPTL3, IGFBP3, LDHA, AHNAK, ADAMTS13, CTDSP1, C5, KIF2A, ATP1A1, NPNT, TTYH3, FLOT2, LGALS3BP, CD5L, MFAP4, LAMP1, ANXA11, ADAMTSL4, EHD4, C5AR1, GNAS, HMGB2, RPL24, SLC44A1, ORM1, COLEC11, KRT10, CCL18, CKB, AHSG, MPIG6B, ARG1, HNRNPA1, GNAQ, HSPG2, ANGPTL6, PACSIN2, FLG2, SBSN, IHH, PRDX1, AQP1, GPLD1, FHL1, C3, RHAG, SCGB1D2, SRPX, CYFIP1, FCN1, GNAZ, FYN, RSU1, SLCO2A1, ACE, ICAM1, LRG1, RBP4, KRT78, CDH6, RAB5C, SEMA3B, FABP5, ENO1, HNRNPAB, PCSK5, RPS15A, AHCY, PGLYRP2, SERPINA10, PDIA3, PIP, ARF6, SERPINC1, CFL1, KRAS, C1S, PCSK6, C1QA, PGK1, CDH1, IGLL1, VCL, DNASE1L1, SERPINB6, EFEMP1, PGD, PTGDS, PLSCR3, PPIA, SNAP23, LTF

Column: mmc6.xlsx-Plasma_Peptide_List-First_Genes
Genes (973): TPI1, YWHAZ, SCGB1D1, C4A, LCK, INHBE, RPL8, PARK7, ANGPTL6, LGALS1, FLOT1, MS4A1, PIGR, CD48, CD6, AZGP1, C9, F7, TFG, ANGPTL4, ADAM15, CHMP2B, CIDEB, MYO1C, SRGN, GNAZ, RAP2B, DEF6, PLTP, LRRC32, ADIPOQ, PRDX6, TGFBR3, RAP2C, GNB1, JAG1, TRAP1, PSMA5, CAPZA1, CD3G, MYL6, ANO6, A1BG, VCAN, CCM2, APOD, PSMB6, SLC14A1, YWHAE, COLEC11, PRDX2, RALB, PROC, GNA11, CD59, HSPG2, C1QB, PSMB5, CKMT1A, HSP90AA1, PROCR, PPBP, MAL2, TALDO1, GSTO1, GNAQ, SERPINB4, HLA-DPB1, ECM2, ZYX, FGR, SYK, TSPAN9, IGFALS, RRAS2, PFN1, BPIFB1, LAMP2, TBC1D10A, LCP1, CHAD, MTTP, LCN1, PON1, KNG1, THBD, SLC4A1, GAPDH, F12, PCOLCE, MARCKS, DOK2, UGT2B4, RHOF, LASP1, MMP25, CTSH, SEMA7A, SLC43A3, CALR, VPS35, CD81, TGFB1I1, RPS15A, ITGB6, ECM1, PSMB1, YWHAQ, CD47, CTSD, LIPA, KRT31, ITIH4, TFRC, APOB, VAT1, CLIC4, ITGA3, CCT5, SERPING1, HRG, SNRPD2, SERPINB1, RPL4, GDPD3, GP9, CFHR3, CCT7, PTPRB, H4C1, PKM, CRHBP, ANXA5, MINPP1, DIP2B, ANK1, TSPAN4, PLSCR3, KRT9, ETFB, PARVB, CFHR4, EPB41, ANGPTL8, ACE, PLBD1, FLNA, MGAT1, ATP2B4, ANTXR1, CFD, PTPRG, RPS13, ORM2, NPM1, RPS18, TGFB1, ATP5F1B, TXN, DNAJA2, F9, PDCD6, EVI2B, MPP1, SERPINA4, STXBP3, HYAL1, FETUB, C8B, CD99, A2ML1, SELL, FCN2, STX11, CTSF, HLA-A, PRTN3, RETN, AHSG, RPL7, KRT2, PGLYRP2, RPS3A, ANPEP, S100A7, RAB35, CD93, STK10, TOLLIP, ITGA2B, RASA3, AHCY, RNASE1, VDAC2, LTBP2, F2, HBA1, FCGBP, EHD4, CYBRD1, ZG16B, PRDX1, ST6GAL1, OIT3, CHMP2A, RELN, PDZK1IP1, RPL7A, PTPRCAP, ITLN1, PHB1, CLIC1, KRT80, YWHAB, ABCC4, CD36, SRC, HBB, RIPOR2, RPL18, VDAC1, CD101, SERPINB3, AFM, P2RX1, P4HB, MASP2, RFTN1, AHNAK, C8A, PCDH12, DSG2, CCL18, LECT2, PTPN6, LBP, RPS9, SERPINA11, H1-5, FCER1G, VASP, AQP1, MUC5B, HNRNPM, TAGLN2, SMIM1, CNN2, CTNND1, RAB7A, LIMS1, ABCB6, QSOX1, KPRP, PLA1A, CPN1, RPL6, CD109, CTDSP1, CXCL12, GNAS, SSR1, SLC6A4, YWHAG, GPNMB, C1orf56, KRT19, HMCN2, LDHB, TGM2, GSDMA, ICAM3, ADAMTS13, NRP1, H3-7, ENTPD5, RASIP1, STEAP3, APOA4, RPS19, TUFM, MMP19, ATP6AP2, C4BPB, TSPAN14, BAIAP2, ABI3, BST1, IL36G, TMBIM1, ENO1, APOC4, DIPK2A, PCDH18, HSPB1, LIPG, GLIPR2, SERPINA10, FSCN1, ST3GAL6, LTF, NUCB1, HPX, LRP1, LIMA1, DOCK9, LOC102723407, PDCD6IP, SAA4, ADAMTSL4, PCDH1, MDH1, KRT23, PCYOX1, NPTN, PTPRF, PDLIM7, FCN1, CPN2, RPLP2, EEF1G, CD3D, ENG, APCS, KIF2A, CD5, LOXL1, C3, CPB2, ORM1, GANAB, CD4, COL6A2, ANTXR2, CDHR5, PNP, A4GALT, CNP, RPL31, SNRPD3, MMP3, IGSF8, PCSK6, CLDN5, PTGFRN, ALB, CYFIP2, SERPINE1, PTPRA, KRT13, GSN, SERPINA5, CD37, NCCRP1, PABPC1, RAP1A, S100A16, ITGA2, ITGB5, HMGB2, PROZ, PCOLCE2, ADAMTS5, RPL24, SERPINB6, ATP1B1, IDH2, PGM1, OPRPN, HPR, KLHL3, KRT6A, AP2M1, SLC1A5, ITGA5, KRT14, STOM, PSMA3, POF1B, FLG2, FN1, MAN1A1, PPIB, BST2, LST1, PCSK5, PDIA6, TPP1, FHL1, NHERF2, MFAP4, IGLL5, SERPINC1, ANGPTL3, C1QA, CD5L, RSU1, CD34, DDX3X, KRT16, KRT4, CD44, CDH6, RPS14, PRG4, RAB15, F13B, ASAH1, CD247, PPIC, DPT, COLEC10, SEPTIN9, OLFM4, MST1, HNRNPD, ILK, SERPINA3, ITGAM, CFI, PIP, MFGE8, ACSL4, NOTUM, CD3E, KRIT1, KRT1, EHD1, ACLY, APOF, PODXL, MCAM, HLA-DRA, OAF, PRKACB, ATP2B1, ADGRL4, HEG1, ARL15, C1RL, LGALS3, RPL12, APMAP, NHERF1, LGALS7, PLEKHO2, SERPINA7, ELAVL1, EPB41L3, SHANK3, CASP14, ADH4, IGFBP3, SIT1, PGK1, RAN, ADAMDEC1, LCAT, CTSB, PPP1CB, RPL22, TLN1, CDSN, ARPC2, SLC29A1, PI4K2A, C2, HSPA5, ATP5F1A, MINK1, KRT17, RHOG, RPL34, GC, CNDP1, HGFAC, ST6GALNAC6, C1QC, CD82, DCD, CLEC11A, SYPL1, SLC31A1, SRPX, C5AR1, ADAM10, PTGDS, ITGA1, HYOU1, TM4SF1, APOH, FERMT3, GPRC5B, CAMP, YWHAH, HLA-DRB3, RALA, NOTCH4, RHOA, ANXA2, KRAS, C8G, MGP, GNAI2, PHGDH, KPLCE, PLP2, IST1, LYZ, LTBP1, SLC27A5, KRT5, RP2, C4BPA, C4B, SERPINF1, RPL11, TFPI, CD300LG, CCT4, F13A1, FABP5, PRG2, RPS20, RPL3, PTPRJ, SEMA3B, IGF2, SLC44A1, GP5, HSP90AB1, LAMP1, DDX1, CCT6A, LUM, APOA1, RAC2, RASGRP2, APOC1, CEMIP, APOE, CSTA, CYSTM1, FGL1, SERPINB12, PLAT, ATRN, SELENOP, NAPA, GNA13, APOM, C1S, CSRP1, CAPN1, KLKB1, NACA, RPS4X, STAB2, EPX, KCTD12, IQGAP1, STAB1, SDR9C7, ADGRG6, IL1RAP, DSP, CCT8, GAL3ST1, CD9, GLTPD2, HABP2, S100A4, CA4, GM2A, SVEP1, KRT6B, HTRA1, EFNB1, ITGA4, FGG, RPS3, CRP, CTNNB1, CFHR1, CLEC3B, RPS2, MMRN1, TKT, HEXB, S100A8, B4GALT1, ASPN, IGFBP4, TSKU, TSPAN7, ALOX12B, RPLP0, PHB2, RPS25, CD58, A2M, TLNRD1, MAST1, WDR1, RACK1, ARPC4, F8, F11R, PLEK, DSG1, JAK1, C5, HNRNPK, THBS4, HSPE1, DNAJB9, DLG1, HRNR, HNRNPA2B1, CTNNA1, WDR48, MYCT1, EMILIN1, FGL2, SMOC1, TTR, PACSIN2, PLXDC2, CRIP1, BCAM, C16orf54, VIM, DNAJC3, CFL1, LOX, DOCK11, CP, SERPINE2, TMC6, RRAS, IMPDH2, LSR, CHRDL1, SCGB2A1, STK25, SEMG1, LRRC25, PLG, SLC44A2, GPLD1, APLP1, PDIA3, COMP, PRNP, GNB4, SYNGR2, CAPZB, SLC7A1, DDX5, IL1R1, LMNA, LIPC, LMAN2, CHMP4B, ATP6V0A1, EZR, THSD4, TINAGL1, DNASE1L1, PF4, DOCK10, SPON2, APOC2, MYOC, PLIN3, EIF4A1, AOC3, POSTN, CR1, ANXA1, ITIH1, GAL3ST4, CD151, CCM2L, PKP1, KRT77, CFHR5, BASP1, FBLN7, CHST14, AMBP, RBP4, SBSN, RASAL3, CFP, FLOT2, HAL, PTPRC, MBL2, STXBP2, KRT10, FGA, CFHR2, CRIP2, CDC42, STX4, SPN, EMCN, RPS10, RGS19, DSC1, RPL27A, LHFPL2, BMP1, RNH1, CCT3, CDH5, CALCRL, SLC2A3, NT5E, FLG, CD8A, ABI1, PROS1, HSPA4, PCBP1, RDX, TTYH3, HLA-DPA1, MYO1G, BPI, STX7, SLC2A1, C6, GP1BB, TNXB, HSPA9, SNAP23, RNASE4, TUBB, ATP1A1, PLVAP, MSN, CDH13, VCP, RAB5C, GPX3, TF, CDH1, HSPA8, RAB8B, LORICRIN, B2M, EFEMP1, ARF6, NUCLEOLIN, BTD, PKDCC, PI16, SERPINA1, COL6A1, CFH, RHOC, RPS8, PPP1CA, CORO1A, LACRT, CST3, HSPD1, RUVBL2, ITGAL, TXNDC5, ITIH2, PLIN1, ANXA11, LGALS3BP, ITIH3, DPP4, FYN, ITGB2, FGB, VAMP5, SEMG2, PCSK9, CETP, SAA1, GNB2, HLA-B, PSMA6, PECAM1, HNRNPU, AGT, ITGB1BP1, EHD2, SLPI, PZP, TGFBI, CYFIP1, PBXIP1, IGFBP5, JUP, VWF, MASP1, PA2G4, EPB41L2, FCGR3A, IGLL1, LPL, RAB10, ZNF44, CKB, ICAM1, CAPNS1, CD14, CLEC10A, PON3, ITGB1, GP1BA, CPA4, CLTC, NPNT, ITGA6, PLA2G2A, MMP7, ANG, SPON1, RAB8A, DBH, NCKAP1, PGD, SERPIND1, HHIP, C7, ARG1, LYN, PRSS3, TGM1, TNNI1, HEXA, LDHA, EFHD2, MMP2, FCN3, PPIA, CFB, APOC3, PLA2G7, LTB4R, TIMP3, CPNE1, BLMH, MYADM, KRT78, ASGR2, CIB1, BSG, S100A9, BCHE, F5, CRTAC1, CTSG, F11, CAT, WASF2, IHH, SPP2, CLU, KRT36, EPB42, EBI3, DMBT1, HTATIP2, JCHAIN, RHAG, LRG1, SNED1, NCKAP1L, TUBA4A, HBD, RPL9, NPR1, LOC102724971, VCL, RAC1, SHBG, MARCKSL1, MDH2, TXNL1, CD53, ZC3HAV1, S100A6, S100A14, DMKN, MPO, PRG3, COL18A1, COL6A3, RPL13, CYBB, PPP1R16B, ALDOA, PAFAH1B2, ST3GAL1, SLC3A2, VTN, IGFBP2, EPS8, TMC8, PAM, SERPINA12, PEBP1, ACTR3, RARRES2, MYH9, SELPLG, IGF1, C1QTNF3, GGCT, HNRNPAB, SLC16A3, ACTR2, HP, LPA, VWCE, VNN2, TUBB4B, TGM3, ANXA7, RAP2A, NDRG1, DDOST, APOL1, INHBC, ITGB3, GNPTG, ATP1B3, SDCBP, ARRDC1, EFR3A, PCNA, ALPL, GALE, ANXA6, FBLN1, HSP90B1, SERPINA6, RNASE3, CHMP1B, PXDN, APOA5, MPIG6B, LEP, EEF2, ARPC1B, PDLIM1, MMRN2, SCGB1D2, RPS7, PSMA4, GGH, SLCO2A1, TUBB1, THBS1, FMNL1, FBLN5, KLK14, APOA2, TSG101, C1R, SEPTIN2, F10, MAN2A1, SERPINF2, GNAI3
